Source: Rummagene, which extracts columns of genes from supplementary tables. Genes are given as human symbols even where the study used another organism, and not in the table's order.

Genes (28): COL18A1 COL4A1 COL4A2 COL6A1 COL6A2 FBN1 FBN2 FMOD HSPG2 LUM MMP10 MMP11 MMP12 MMP13 MMP2 MMP3 MMP9 MXRA5 OLFML2A OMD P3H1 P3H2 P3H3 PLAT PLAUR PLOD1 PLOD2 SERPINE1
Column: Table_3.xlsx-ARMS-BGN
Caption: four human RMS models used for IHC analysis and associated scores are provided in **Supplementary Table 3**  Immunohistochemistry scores for each model across all tested analytes  Click here for additional data file

Genes (29): COL18A1 COL4A1 COL4A2 COL6A1 COL6A2 DCN FBN1 FBN2 FMOD HSPG2 LUM MMP10 MMP11 MMP12 MMP13 MMP2 MMP3 MMP9 MXRA5 OLFML2A OMD P3H1 P3H2 P3H3 PLAT PLAUR PLOD1 PLOD2 SERPINE1
Column: Table_3.xlsx-ERMS-BGN; Table_3.xlsx-RMS_NOS-BGN

Paper: PMC7942227
